Paper: PMC13695138
Gene lists read by software from the paper's tables and supplementary files (Rummagene). Names were converted to human gene symbols, whatever the organism studied; row order is not kept.

Column: mmc2.xlsx-Diff_TFs_in_Fig_1G-name
Genes (322): MAFK, ZNF16, SIX2, ETV5, NR2F2, RBPJ, NHLH1, FLI1, NFYC, ZNF136, SCRT1, ZBTB33, PITX1, ATF7, MEIS1, ZSCAN4, ZNF143, RFX7, HOXA13, HOXA9, JUND, NKX2-3, HIF1A, JUNB, GRHL1, TEF, PRDM1, NR4A1, ESR2, BARHL1, BACH1, FOXE1, MYF6, DUX4, POU3F3, NFIB, ZBTB32, HNF4G, BHLHE41, MYOD1, SP9, DBP, ZBTB7B, E2F7, POU2F1, ELF4, BACH2, ONECUT1, VDR, ZBTB12, ESR1, NR6A1, TCF4, HOXC4, MEF2C, MITF, PKNOX2, ETS2, GABPA, HNF4A, STAT1, ELF2, HOXB9, ZNF384, OSR2, ZFP42, FOXK1, REST, TGIF2, NFATC1, ERG, FOXD2, GLIS1, ETV3, RELA, MSC, OLIG1, ONECUT3, HOXD13, RARA, NR1D2, E2F3, TFE3, ZNF282, NR4A2, RFX4, SRY, VSX2, HOXC12, HSF2, MYC, ZNF135, BCL6B, ELK1, RUNX1, SNAI2, NEUROD2, PPARG, NFATC3, JDP2, HNF1A, ZBED1, ZNF652, THAP1, CREM, SOHLH2, POU3F1, EN1, SOX4, IRF6, POU5F1B, MYF5, FIGLA, RELB, NR5A1, SP1, OTX1, MLX, MSGN1, SOX10, NEUROG1, ARNT2, TBX18, FOS, MGA, SPIC, SMAD5, YY2, NFYB, ZNF317, NEUROD1, OTX2, HSF1, SNAI1, ZNF341, NFE2L1, POU3F2, HOXC8, CDX1, ATF4, FEV, ATF2, POU5F1, IRF3, ZNF410, ONECUT2, XBP1, TBX1, SP4, POU3F4, HOXD10, NHLH2, ELF3, FOSL1, POU1F1, BHLHE22, IRF4, HOXD12, SPIB, FOSL2, IRF5, ETS1, HOXC11, RFX5, NFIX, KLF14, ZNF274, NKX2-8, EGR4, PAX4, HLF, ZKSCAN5, MTF1, TCFL5, MXI1, TFCP2, ESRRA, ATF3, NR1H4, HOXC9, STAT3, ELF1, SPI1, NFKB2, BHLHE23, KLF15, ASCL1, OSR1, FERD3L, E2F8, TFEB, RUNX2, JUN, MSANTD3, IRF8, NKX2-5, MAX, TBX19, TEAD3, ATF6, TBX15, CEBPE, E2F2, HNF1B, ZBTB18, CREB3, ZKSCAN1, HINFP, ZBTB14, PLAGL2, YY1, CEBPB, CENPB, HSF4, ZBTB7A, CREB3L4, FOXB1, TBX4, GLI3, PAX5, HIC2, SNAI3, ZNF382, TBP, NR2C1, TBX5, FOXD1, MYBL2, ZEB1, OVOL2, EBF1, ERF, IRF7, RUNX3, NFE2, CREB1, TEAD4, IRF1, PHOX2A, SOX18, IRF9, LHX2, ELK4, ZNF140, ETV2, CDX2, ELF5, SOX8, HOXB4, MEF2D, NFYA, GMEB2, EGR3, E2F6, TEAD2, OVOL1, EHF, SRF, DMRT3, MLXIPL, TBX3, NFATC2, HMBOX1, CDX4, SPDEF, IRF2, KLF3, MYBL1, NFIC, FOXH1, NFKB1, TFAP4, MEF2A, TEAD1, REL, ETV6, HOXA4, E2F1, ZNF75D, LIN54, ZBTB26, ZNF354C, SOX2, DMRTC2, IKZF1, PROX1, NRF1, MAFA, MYOG, HOXC10, FOXG1, NFATC4, NFAT5, SOX15, FOXN3, SOX13, GSC, TCF7L2, NR2F1, FOXO3, RFX3, POU2F3, E2F4, HOXD11, BHLHE40, TCF3, RFX1, MNT, NKX2-2, ZNF684, RFX2, HES1, CEBPG, POU2F2, TFEC, MEF2B, TFDP1, HOXD9, DUXA, PBX2, ETV1, ELK3

Column: mmc2.xlsx-Diff_TFs_in_Fig_2E-name
Genes (445): TP53, RFX7, GSC, OLIG3, MLX, RHOXF1, NR2F2, FOXP3, PBX1, ZFP57, EBF3, POU3F1, RUNX1, POU5F1, ZSCAN29, ESX1, DLX6, HIF1A, FOXO4, NFKB2, BATF3, OLIG1, HOXD9, RAX2, ELF5, ETV3, ZBTB7A, VSX2, NR2C1, ALX3, GLI3, SMAD5, SOX9, EOMES, ONECUT2, CDX4, KLF4, CDX1, HOXA2, HOXB2, BATF, TBX3, ELK4, GLIS2, JUND, GSX1, ZFP42, FOXK2, GCM2, NR6A1, PAX5, LHX2, THAP1, IRF7, ETV2, XBP1, TBX2, POU3F4, ZNF652, FERD3L, PKNOX1, BSX, ZNF528, KLF9, MEIS2, ELK3, NR2F1, PRDM1, BARX1, GRHL1, FEV, IRF2, HIC2, MYCN, HOXA10, OSR2, TGIF2, NRL, SP8, CREB3L1, BACH2, SPDEF, ELK1, HOXB4, TFEB, BARX2, TP63, ZNF317, MAFF, HOXD8, ZNF282, TCF7L1, IRF9, FOXA2, ZNF684, BACH1, ZNF143, SREBF2, SOX21, HLF, HES5, NR4A2, ELF2, HOXA1, NR2C2, GATA3, EGR4, SRY, ZNF135, TFAP2A, ZNF449, SOX15, ZNF682, RFX4, TBX21, HOXC8, HSF4, GATA5, MAFK, PDX1, NFE2, EGR3, HOXA13, HEY2, PBX2, IRF8, HOXC9, HEY1, SREBF1, HOXB8, ERF, UNCX, OSR1, HNF4G, POU3F2, ATF2, KLF13, ZNF382, PKNOX2, RFX5, USF2, ELF1, MEF2B, RELB, GSX2, NKX2-5, HOXA4, LBX1, DMRT3, RBPJ, ZSCAN4, ZNF140, STAT1, NFE2L1, TGIF2LY, MEOX2, HINFP, TFAP2B, LIN54, ZNF354C, CEBPG, NR1H4, CREB1, E2F6, PAX4, NKX2-2, GMEB2, NFYB, ZNF24, SPIB, FOXN3, TBX5, TFEC, SMAD3, NR3C2, BHLHE41, NR3C1, ONECUT1, TFAP4, FOXP1, DUXA, MSANTD3, LHX9, HOXB3, INSM1, CEBPE, TBR1, POU5F1B, FOXO6, CREB3, MEIS3, TFAP2C, MYBL2, FOXO3, TFCP2, FOXL1, KLF11, ZEB1, ZIC3, GCM1, HES7, FOXD1, GLIS3, TFE3, MLXIPL, TEAD1, BCL6, TEAD4, MSC, MNT, RARA, ZNF740, SCRT1, GATA4, RFX1, TBX4, PAX9, DUX4, EMX2, RFX2, SOX2, ETV6, TBP, LMX1A, RUNX3, TEAD2, BHLHE23, LMX1B, DPRX, ZBTB12, POU2F2, OLIG2, HES6, PBX3, BHLHE22, CUX1, SP2, NR1D2, SP4, ETS2, GLI2, TBX20, DLX5, HOXD13, PITX3, ZNF148, HOXB5, NHLH2, FOXA1, MZF1, ESR1, NHLH1, ESRRA, ATF6, NEUROD2, HOXA9, POU4F2, TFDP1, CLOCK, ZNF274, ELF4, IRF3, NEUROG2, MITF, EN1, ARGFX, POU2F1, FOXH1, EGR2, ZKSCAN5, TGIF2LX, PAX3, PAX6, CTCFL, SP3, TCF7, HSF1, KLF10, ZNF75D, CEBPB, NFKB1, PHOX2A, VSX1, RREB1, ETV5, FOXA3, SPIC, NKX2-3, MEF2A, PRRX1, TCFL5, RFX3, BCL6B, LHX6, NOTO, MNX1, EGR1, IRF4, FIGLA, YY2, VDR, HSF2, GATA6, KLF16, PRDM4, E2F8, MIXL1, FOXG1, FOXP2, HNF1A, MYOD1, HES1, TP73, SOX18, PPARG, FOSL2, ESRRB, HNF4A, ZBTB33, ZNF384, OVOL1, SCRT2, FOS, POU4F3, ZBTB26, NR1D1, NKX6-2, ZIC1, NFYC, E2F2, MEF2C, LHX1, MAFG, HOXD4, MYF5, NFIX, DMRTA2, GSC2, ISX, ZBTB6, PROX1, E2F1, MEF2D, KLF3, POU4F1, CTCF, MYB, CREM, OVOL2, PRRX2, NFYA, GRHL2, MEIS1, GBX2, NR1I3, SOX13, HNF1B, NKX6-3, KLF15, PHOX2B, SOX12, LEF1, LBX2, RUNX2, KLF6, GATA1, HESX1, SP1, CREB3L4, ETV4, RAX, SOX14, MXI1, EMX1, TFAP2E, MYC, HOXA7, FOXE1, POU3F3, YY1, ZIC5, HOXB9, NR4A1, TLX2, SOX8, SHOX, KLF2, MYOG, ZNF263, E2F4, MAX, HOXC4, EBF1, HOXB13, FLI1, USF1, JUNB, BHLHE40, NKX6-1, FOXI1, VAX2, MAFA, HES2, FOSL1, DMRTC2, ZBTB32, MSGN1, ASCL1, FOXC2, SOHLH2, ATOH7, TBX19, TBX1, GATA2, ARNT2, KLF14, ERG, IRF1, JDP2, ZBED1, ZBTB14, ZNF136, NRF1, TBX15, POU1F1, KLF17, MYF6, NEUROG1, SP9, TBX6, TCF7L2, ATF7, KLF5, TBX18, FOXK1, OTX2, IRF5, MAF, PAX1, ETS1, HOXA5, CEBPA, ATF3, HOXD3, MGA

Column: mmc2.xlsx-Enrich_TF_motifs_by_grade_in_2F-name
Genes (449): PROX1, ZNF274, USF2, BARX1, POU3F3, SOX9, PKNOX2, TBX19, MNT, MYC, IRF5, HOXB2, DMRTC2, ZNF317, SMAD5, POU6F1, FEV, ETV5, ZNF449, FOXE1, MSC, ETS1, TCF7, TBX18, RUNX2, VDR, FOXA1, HOXB8, FOXO3, KLF9, ATF3, ETS2, ELF5, NEUROG2, BACH2, TCF7L2, TP63, PRDM1, ZNF354C, CDX1, TFEC, ZIC4, TBX15, NR2F2, LBX2, BATF3, ZBTB18, KLF6, ZKSCAN5, HNF1B, UNCX, ZNF384, RARA, FOSL2, STAT1, MAFA, HOXA1, GCM2, HOXA7, FOS, LBX1, ELK4, ZNF740, IRF1, RREB1, KLF13, GATA2, SOX8, EGR4, HOXA9, ESX1, MAF, TCF7L1, KLF17, OTX2, HOXD13, DPRX, RHOXF1, NR1H4, TP53, NR3C1, CREB3L4, MNX1, MEF2C, CDX4, NFE2, SP2, PAX5, LIN54, OVOL2, FOXH1, RELB, ELF2, POU2F1, TCFL5, MAFK, NOTO, SOX15, NKX2-5, OVOL1, ZNF143, TBX5, RUNX3, TBX1, RAX, BHLHE41, ZNF382, TLX2, GSC, TEAD3, MYF5, PBX3, BATF, E2F1, OSR2, DLX6, TFAP2B, NR2C2, PBX2, ZNF135, NEUROD2, LEF1, LHX2, ZNF652, ETV4, ELF4, MEOX2, JUNB, GLI3, RFX5, NR1I3, SREBF1, ERF, SRY, TCF3, MLX, MAX, HNF4G, SOX21, TFAP2A, EMX2, FOXI1, POU3F2, HOXD8, ONECUT3, MEIS2, KLF14, NEUROG1, OLIG1, IRF7, MYBL2, DMRTA2, BHLHE23, MEF2B, POU1F1, ZNF75D, RBPJ, THAP1, GMEB2, GRHL2, EBF3, FOXO6, ZFP57, RFX2, ISX, HOXC8, TGIF2LX, HSF2, ESR1, ZNF148, PDX1, NKX6-3, VAX2, CTCF, NFKB1, TBP, GATA4, HNF4A, ESRRA, ATF6, EN2, TBX3, TBX20, SOX12, NFYC, ISL2, ZIC1, IRF9, FLI1, SPDEF, MLXIPL, LHX9, POU4F3, SPIC, CEBPB, LHX6, TBX21, NEUROD1, CEBPE, HOXA10, ETV2, HES6, GSC2, ARGFX, CEBPG, GLIS2, HOXA2, ONECUT1, KLF11, EGR3, FOXC2, ZSCAN4, BCL6B, SREBF2, PHOX2B, TEAD1, SOHLH2, HES7, POU3F4, GSX2, HINFP, NR4A1, HIC2, NR1D1, PHOX2A, NRF1, DLX5, HOXD4, MYF6, SMAD3, NR4A2, INSM1, IRF3, IKZF1, HES1, ATOH7, ZFP42, OSR1, PKNOX1, TGIF2LY, ZIC3, PAX6, MEOX1, CUX1, DMRT3, NR2C1, MSGN1, KLF10, ZNF682, ZNF528, ZBTB6, BARX2, EMX1, SP8, GATA1, TFAP4, XBP1, CREB1, RFX4, LHX1, MITF, ETV6, MIXL1, CUX2, TBX6, KLF2, TFDP1, KLF4, MEF2A, HOXD3, FOXD1, HES2, HOXC4, HOXA6, ZNF282, KLF3, MYOD1, TFE3, HESX1, FOXO4, PAX9, ESRRB, KLF16, TFCP2, FOXN3, NFE2L1, PRRX1, HSF4, ONECUT2, TFEB, GSX1, BHLHE40, SP3, SP9, NKX6-2, NHLH2, TBR1, FOSL1, EGR1, FOXK1, ALX3, E2F4, HOXA5, POU2F3, SOX14, DUXA, PBX1, EGR2, E2F2, BHLHE22, MXI1, ZBTB32, NKX6-1, SHOX, HOXB3, DUX4, NHLH1, JDP2, TEAD2, THAP11, NR2F1, PAX4, NR1D2, TFAP2E, FOXK2, TBX2, MYB, HOXA13, FOXP1, IRF4, JUND, TBX4, HAND2, ZKSCAN1, SOX13, RFX3, ELK3, GLIS3, FOXG1, ZBTB7A, HIF1A, SP1, CTCFL, FERD3L, OLIG3, ARNT2, CREB3L1, KLF5, MZF1, ATF2, PITX3, ATF7, MEIS1, HEY2, ZSCAN29, NR3C2, YY1, TFAP2C, HNF1A, EOMES, GLI2, ETV3, POU5F1, BCL6, MYCN, BACH1, ZNF24, PAX3, ASCL1, EBF1, MAFF, HOXC9, GATA6, GATA5, NKX2-2, KLF15, ZNF263, HOXD9, LMX1B, TCF4, FOXA2, SOX2, POU2F2, NFKB2, CREB3, RUNX1, HES5, MEIS3, ZBTB12, LMX1A, BARHL1, BSX, ZEB1, HOXB4, MEF2D, ZNF684, PRRX2, PAX1, OLIG2, POU5F1B, ZBTB26, MGA, SP4, HOXB5, GBX2, GCM1, CREM, POU3F1, VSX1, EN1, ZBTB33, PRDM4, NFIX, HEY1, NFYB, ZBED1, CEBPA, E2F6, ZNF140, FOXP3, IRF2, POU4F1, NFYA, SCRT1, SCRT2, NRL, RAX2, HOXA4, HOXB9, FOXL1, FOXA3, ZBTB14, HOXB13, RFX7, IRF8, VSX2, ELK1, MYOG, USF1, FOXP2, GATA3, HSF1, YY2, ZIC5, MAZ, ERG, ZNF136, MAFG, RFX1

Column: mmc2.xlsx-Diff_TFs_in_Fig_4E-name
Genes (347): EBF1, ZBTB32, POU2F1, NFKB1, EGR4, RHOXF1, TCF7L2, BHLHE40, HSF4, HES1, ZNF148, HOXB8, YY2, SIX2, OVOL2, ESRRB, SOX15, PRDM4, HEY1, HES5, RFX2, NKX6-3, SOX9, FOXC1, STAT3, TFE3, HOXC10, HNF4G, NR3C1, ZNF449, PKNOX1, POU3F4, GATA3, RREB1, CDX4, HOXA4, PRDM1, BATF3, TCF4, XBP1, VDR, ZIC3, FOXC2, IKZF1, REL, LMX1B, ZBTB6, MGA, CTCFL, CEBPB, FLI1, RUNX2, HIC2, NEUROD2, IRF4, CUX2, NR1D2, SOX18, HLTF, UNCX, MYF6, KLF17, FOS, ELF5, ETS2, RELA, TP73, ZNF263, YY1, FIGLA, USF1, MAFK, LHX6, GATA6, RARA, ZNF528, ZBED1, TFEB, CREM, SP2, E2F6, REST, NKX6-1, RFX1, NFIL3, OLIG3, HOXA7, SNAI3, NFATC2, JUNB, FOXN3, TBX21, RAX, NR2F1, RFX4, FOXO4, GABPA, GATA5, POU4F3, RBPJ, FOXA3, ZNF282, GATA2, TCFL5, SOX8, PROX1, NHLH1, PLAGL2, ZNF410, TEAD1, GATA4, NR2F2, ELF3, TFAP2A, FOXK1, NFE2, ZNF24, ETV5, ETV1, EHF, BACH2, CTCF, MEF2C, ZBTB7C, EN2, MYCN, LBX2, MEF2A, MYC, VSX2, POU4F1, NFKB2, RORB, FOXK2, OSR2, KLF5, SCRT1, HES7, CDX1, EN1, ASCL1, EBF3, NR4A2, HOXA13, E2F2, ETV6, NFATC4, TFAP4, MYOG, TFAP2E, TEAD4, NR1D1, ARGFX, HESX1, LIN54, NRF1, SRY, TEAD3, MYOD1, HSF2, NFATC1, CENPB, ZBTB7A, NFIX, SCRT2, HOXD4, FOXO6, MLX, ZBTB26, NFYC, ELK4, NR1I3, JUN, NR5A1, FOXE1, POU3F2, RFX3, ETV3, FOXP3, GLIS2, NFATC3, NOTO, CEBPG, HOXB3, FOXD2, ONECUT2, HSF1, PLAG1, PAX7, BHLHE41, PPARD, MAFA, ZNF460, CREB3, HLF, FEV, FOXB1, MYF5, NFYA, HOXB4, MEF2D, ELF4, KLF4, EOMES, RUNX1, RORA, MNX1, ZNF16, ETV4, NFIB, GLIS1, FOSL2, PAX9, ETV2, ZNF341, JDP2, MAFF, BACH1, NFIA, SRF, FOXH1, PROP1, ATF3, ZSCAN4, TBX6, NEUROD1, ATF6, ESR2, NR2C2, ZBTB33, SPIC, ZIC4, ETS1, NEUROG1, SIX1, EGR2, ELK3, KLF10, SNAI2, NKX2-3, KLF9, EGR3, ZNF135, TFEC, ZNF682, ZNF384, POU4F2, MEOX2, ERF, NR3C2, POU5F1B, MAFG, EGR1, MLXIPL, HOXD9, ZIC5, NFIC, ZNF75D, DMRTA2, CEBPD, SPDEF, ESR1, ELF2, ESRRA, INSM1, USF2, ATF2, FOXA1, OLIG2, NR6A1, SOX4, TCF3, ZKSCAN5, SOX12, FOXG1, BHLHE23, SNAI1, POU6F2, TBR1, TFAP2C, NFE2L1, PAX5, TP63, PAX4, NFAT5, PHOX2A, NR2C1, ZIC1, MEIS2, ELF1, ZEB1, MSC, ZNF740, LMX1A, CEBPA, SPI1, STAT1, SOX10, E2F8, IRF2, LHX1, FOXL1, MIXL1, CEBPE, RELB, BARX2, RFX5, JUND, PBX3, FOXP2, SHOX, TCF7L1, FOXF2, BATF, FOXI1, ZBTB12, HNF1B, MTF1, ESX1, HOXC4, BCL6, HOXD13, SOX13, SP9, CDX2, MZF1, ZNF684, BCL6B, TBX18, HES2, HEY2, HNF1A, HOXB13, ERG, MEF2B, THAP1, ELK1, VEZF1, SPIB, FOSL1, HOXA10, HNF4A, NHLH2, HOXD8, IRF1, DBP, ZBTB14

Column: mmc2.xlsx-TFs_in_Fig_5G-name
Genes (195): NR3C2, EGR1, POU6F1, POU3F2, ATF3, SP4, POU3F4, HSF2, FOXD1, OLIG2, FOXP3, MEF2A, FOXB1, ZNF652, LEF1, SP9, ZFP42, ATF2, NFATC4, ZNF135, FOXL1, NKX2-2, SOX13, BHLHE41, NFIB, SOX21, NR1H4, HOXD9, CREB3L4, ERF, NFATC3, POU2F2, NR2F1, POU3F1, KLF15, CREM, IRF4, FEV, KLF11, FOXP2, ZNF740, FOXC2, ARNT2, TBX15, POU1F1, CREB3L1, IRF2, POU2F1, FOXO4, ZIC4, GRHL2, SNAI2, SREBF2, ELF4, ELK4, E2F2, FIGLA, TFDP1, CDX4, ATF7, MLXIPL, HOXB13, SOX2, NKX2-5, KLF10, FOXK2, EOMES, IRF7, SIX2, FOXK1, HMBOX1, NFATC2, RFX3, FOXA1, ETV2, SMAD5, MEF2D, TEAD1, CDX2, EGR4, BARHL2, ZNF684, FOXO3, ZBTB6, THAP11, TFAP2E, IRF8, IRF3, TEAD4, MEF2C, TFEB, MYCN, HES7, OVOL1, ZIC1, TCF7, EGR3, ZBTB7A, FOXH1, FLI1, E2F6, USF1, TBX1, ZNF148, BHLHE40, ZIC3, ZBTB14, NR3C1, RAX, HOXA10, TEAD2, GRHL1, CTCFL, MYC, SNAI3, HES5, ZNF682, MLX, KLF16, MTF1, EGR2, ELK1, ZNF263, LMX1B, SP8, KLF2, PITX3, TWIST1, SP2, ELF3, ELF2, FOXI1, POU5F1B, HSF4, MAX, ZNF384, SP1, ETV5, FOXO6, SPDEF, FOXA3, CUX1, ETV3, ELF5, FOXA2, SP3, TBR1, KLF5, CREB3, SNAI1, NR1D1, ELK3, TCFL5, NFKB2, PKNOX2, CUX2, ERG, FOXE1, HSF1, KLF4, ESR1, IRF5, TGIF2LX, CDX1, TEAD3, ZNF140, TFEC, POU3F3, TFE3, ZBTB32, ETS2, RELB, KLF14, NRF1, GSC2, ETV6, RARA, MEF2B, E2F1, USF2, YY1, MITF, KLF9, IRF6, TBX18, ZNF460, ZIC5, FOXP1, NFYB, TEF, YY2, NFATC1, LHX6, ETS1, MAFK

Column: mmc2.xlsx-TFs_in_Fig_5H-name
Genes (372): HINFP, HES5, RARA, POU3F2, HOXC8, EVX2, CUX1, RHOXF1, OVOL2, ZNF317, PAX9, HAND2, KLF11, ISX, MZF1, ETV6, RUNX1, MEF2A, ATF4, NOTO, ZNF384, TFAP2B, ETV3, PITX2, POU2F2, HOXC13, ZNF140, PAX5, HOXD11, SP2, CEBPE, HIC2, ESR2, MAFA, FOXE1, ZEB1, POU2F1, RREB1, LHX9, NKX6-3, PBX1, MSANTD3, ZNF282, ARNT2, TBX15, TWIST1, GFI1, STAT1, ELK1, IRF7, OLIG1, HSF4, GSC, ARGFX, ONECUT3, BHLHE23, XBP1, ZNF136, SNAI3, SP9, FIGLA, SOHLH2, FOXA2, PROX1, KLF15, E2F7, USF2, HSF1, DUXA, ETV5, TFEC, BARX2, HOXB4, HIF1A, NEUROG2, ELK4, POU1F1, LHX2, HOXC4, ZIC1, MYOG, MNT, OTX2, TGIF1, HOXA10, POU2F3, FOXH1, TGIF2LX, KLF13, RFX5, JUN, KLF14, TEAD4, MXI1, TBX1, EGR2, PITX3, ELK3, EGR1, GLI2, ETV1, IKZF1, GRHL2, ETS1, ISL2, STAT3, ZIC5, RXRG, ZIC3, TCF3, TEAD1, SIX1, NR3C1, ZSCAN29, SOX10, E2F4, OSR1, MYF6, TFEB, NFYA, SOX12, ZNF24, GABPA, GLI3, EVX1, OLIG2, NKX2-5, POU5F1B, PROP1, TCFL5, USF1, HES2, E2F3, SOX9, ELF4, FOXF2, EN2, KLF9, POU3F3, EHF, MLX, SP1, NR2F1, E2F8, PRRX2, ETV2, POU6F2, ZBTB7A, FOSL1, CEBPG, ETV4, IRF9, HES6, MAX, LMX1A, DPRX, CDX1, PPARG, LMX1B, TBXT, HOXD13, MYF5, ZKSCAN1, LHX6, TEF, HOXD8, PITX1, LBX2, ZNF263, NR3C2, PHOX2B, FOS, NFATC2, HOXB13, TEAD3, NFKB2, E2F6, NFAT5, LBX1, PKNOX2, ATF2, ELF2, NR2F2, YY1, PAX3, ZBTB6, POU3F1, TCF7, BHLHE41, NKX6-1, HEY2, ATF3, BHLHE22, HOXB5, HOXB3, IRF4, NR1H4, CREB1, ERG, BACH2, TCF7L1, MYC, GATA6, CREM, UNCX, ZNF354C, ZBED1, NFYB, FOXL1, HOXA13, IRF5, RFX2, OVOL1, CTCF, CTCFL, HOXC12, ERF, EBF1, NR4A1, GSC2, NEUROD2, NFE2, ZNF135, RFX4, FLI1, NR1D1, ZNF682, HOXA7, POU4F3, ATF6, NKX2-2, IRF6, ATF7, TFE3, OSR2, RELA, TLX2, CDX2, HOXA1, TBX19, ESRRA, THAP1, KLF5, ZSCAN4, HOXD9, SNAI2, ELF1, NKX2-8, GCM2, HEY1, ELF5, HES7, NHLH2, RELB, ZBTB14, GBX1, KLF4, ZBTB33, GSX1, CDX4, IRF8, CREB3L1, NR1I3, POU3F4, EGR4, YY2, ALX3, DLX6, SHOX, MAFG, POU6F1, KLF10, BSX, FOXD2, FOXO4, ELF3, SP3, DBP, SPDEF, IRF1, E2F1, KLF16, HOXB7, LEF1, POU4F1, HESX1, OLIG3, TFAP2A, MAFK, RORB, CEBPD, FOXO6, MEOX2, SP8, VSX1, RAX, RAX2, KLF6, ESR1, SOX4, TGIF2LY, SIX2, KLF2, IRF3, NR5A1, NFKB1, HNF1B, TFAP2C, PHOX2A, GMEB2, ZNF449, GBX2, ETS2, HOXA9, MITF, NKX6-2, NR2C2, ZBTB26, SPI1, HOXA5, MIXL1, FOXP3, SP4, MLXIPL, MYB, POU5F1, PAX6, IRF2, JUND, HES1, ONECUT1, HOXB8, PRRX1, ZNF382, CEBPB, NEUROG1, EMX2, HOXC11, TFAP4, ESRRB, E2F2, SMAD5, ZIC4, LIN54, MSGN1, MYCN, ZNF410, GATA5, SOX8, CREB3, RUNX2, FOXC2, MAFF, HSF2, EGR3, CUX2, FOXI1, SOX21, INSM1, HLTF, NR1D2, ZFP42, FOXK1, BHLHE40, ZNF148, FOXA1, TGIF2, HOXD4, LHX1, CREB3L4, FEV, MYBL2

Column: mmc2.xlsx-DACRs_in_Fig_6D-closest_gene
Genes (997): AVPI1, STXBP5L, PIK3R3, HECTD4, TOLLIP, SSTR3, KDM4B, DERL1, MPL, MTA1, RELT, IQUB, EFCAB14, ENTPD7, NEDD9, ID2, ZKSCAN1, C1QTNF8, SPINT2, CTNNA2, SEH1L, PEMT, ZSCAN2, SLURP1, GPRC5C, SMAD9, ARNT2, TRIM36, PACSIN2, SMARCA2, CCDC187, GAK, DNM1, LHPP, VGLL4, RORC, ELOF1, PRKCH, SMAD4, TONSL, AQP7, ELL, CCDC12, TSEN54, ROR1, R3HDM2, PFN1, BSDC1, ERLIN2, CDC42BPG, FOXP4, NIBAN2, ANKEF1, UBE4B, GNAO1, FNDC11, ADD1, NDUFA13, SEZ6L2, YY1, PTK2B, OSBP, CALR, RSPH3, CIRBP, CARM1, SP2, LRRC8C, STAT5A, CDH22, TPRG1L, ELF2, FOXA3, ZDHHC1, EIF4E3, PARVB, RNF166, TMEM86B, MATCAP2, LYPLA1, DDIT4, RGS9, ASIC1, FKBP1A, RASGRF1, ISG15, HK1, SH2D3C, TMEM106B, ASCL1, PDE4A, KMT2D, NAP1L4, ZMIZ1, FFAR1, VWA1, KIAA0040, DNAJB1, MEAK7, STK40, CFAP65, STRBP, METRN, KDM1A, FAM174C, VWA7, FLVCR1, EMB, SPAST, RGL2, THOP1, CARS2, PNP, ETV2, DLL4, INPP5B, DHX58, COL14A1, ELAPOR2, WFS1, ATXN7L3, HM13, BCAR3, ZDHHC11, PLA2G15, NOL4L, KCNB2, MACROD2, ARVCF, RARA, FGFR3, FAM167B, PRKCZ, IER5L, BCAT2, SIN3B, ZNF525, TBCB, SDE2, TIMP3, XBP1, OPA3, RASA3, IRF6, THRAP3, RNF223, HSCB, PPFIA3, TMA7, MTM1, SNRPA, TMEM229B, MAP1S, DRC8, GZF1, DHRS4L2, ZNF507, HELZ2, ORAI1, RFX1, WNK1, KRT17, SMURF1, GSS, TP53I13, MTHFD1L, DET1, ILRUN, HES1, KRT8, CTPS1, VPS37B, RANBP3, DDOST, MTIF3, CERK, MATCAP1, VAC14, HLF, EIF3K, RELL1, VAPB, SEMA3B, ENTPD2, TUBA1C, SLC2A1, EHBP1L1, ZNF423, SOX12, NAPA, LUZP1, L3MBTL1, ELF3, MAP3K5, ITPRIP, KLF2, ZNF438, DOK4, HCN3, F11R, PLCD1, MCL1, EEF1A2, HES7, NOD1, ETFA, FMNL3, SGK3, WNT7A, MAF, RBM42, ARHGEF19, CSRNP1, ABCA1, PPP2R5B, HHEX, PLK2, XRN2, POLDIP3, SHC1, KANK3, EIF3J, EFNA1, BTBD6, ALMS1, ST6GALNAC3, PYGM, LANCL2, SALL2, GRIK4, RASIP1, GCNT1, MAPK4, CCDC9, TMX4, PPDPF, SCRN1, PDLIM1, PARD3B, SEMA3F, DUSP1, KLF1, PEX11B, RANGAP1, LAMA5, KLF9, ASF1A, ZC3H12C, IER5, MAPK10, TANGO2, TAMALIN, MAN1A2, COG7, ACYP1, MAPK11, RAD54L, ZFP36L1, AGTRAP, TRIM9, JUP, ATP5F1D, HIPK2, GPR135, GLRX5, ZNF276, HSPA4, ARHGAP19, MMP11, GMFB, SSBP4, GRM4, ATP2A1, ZNF846, PYY, JARID2, PCDH17, CWH43, C14orf132, TSPAN2, TTC7B, ME2, RSPH1, MYH9, EEF2KMT, H4C5, PARP12, NDST1, LMO1, VIM, CCM2, FANCA, SLC47A1, GNAI2, TBC1D17, KLHDC7A, KATNB1, PER2, SNN, SHCBP1, CELF3, SH3TC1, ZNF527, ACTR3, FTO, PRR12, LRP11, CCDC97, QTGAL, RBM15, LMTK3, CDK5R1, GIGYF2, MARK2, CLPX, TMEM25, CERCAM, ZBTB7C, ATMIN, ATG4D, IQSEC3, GRB14, RAB26, SPIRE2, AHDC1, ABLIM2, MPP2, TGM2, C2orf72, BDH1, RTEL1, AAAS, TPT1, KIAA1191, PRKD2, MYL11, ELMO2, NFYC, SNAP25, STK16, NAV2, DBI, ACTR1B, MYH14, ZNF347, HEMK1, RAB11FIP4, STOM, SCN3B, IQSEC1, MGAT1, BOD1, RASA4B, TAPBP, SLC27A3, DIAPH1, RFT1, CDK16, APLP1, EIF1, TLDC2, FOXJ1, CTNNAL1, HNF1A, CCSAP, RSBN1L, RBM39, TRPM3, ARG2, SLC35G2, ASIC4, SLC43A2, ATP5IF1, TMEM191B, CD164, TACC2, NAB1, SLC16A9, GATA2, SRRM1, IRF9, CRMP1, NRCAM, PHF19, POMP, MARK4, FSCN1, PPM1F, DNAJC5, FXN, SETD9, KDM6A, MAN1C1, ATG12, SPRED3, PWWP2A, CELF5, BMF, FITM2, IPO13, ACTG1, CREB5, PEF1, BICDL1, FAAP20, AKTIP, PECAM1, RBM3, MLF1, PEX5, QTRT1, NECTIN3, DDX24, TRIM46, DEFB115, ZNF263, EML3, RAB11FIP1, STK38L, DHRS1, MGA, PSD, WDR17, PDCD11, LIMK2, UTP23, SLF2, TMEM54, MRNIP, DDR1, SNX25, DMXL2, ABCG1, INTS3, WNT4, CROCC, SGK1, ARMC2, TRPC4, FAM43A, SLC27A4, PCDHB1, ZNF672, ICAM1, DLL1, RHOQ, KRTCAP2, THSD4, TAF11, SEC11A, PROS1, MACIR, DCAF13, PLA2G6, FAM131C, NR0B2, ODF2L, HPCA, LRFN3, NHSL2, SLC25A45, TMEM87B, IQCH, GTF2IRD1, VLDLR, YTHDF1, PLEKHG1, UPP1, IRS1, LMAN1, DLGAP4, RFX2, MAFF, STK32B, CYTH1, HSPA5, CERS1, KCNH3, BNIP2, FOXA2, ENC1, AHCYL2, PER1, FHDC1, COX6B1, HAUS8, PSMD12, THTPA, ZNF335, NOL10, VPS18, DPF1, GRIK3, RALGPS1, DTNBP1, HLA-A, NCOR2, SMIM10L2B, DYNC2I1, GABBR1, NFATC3, NKAIN1, BCL6B, TMEM200A, DHX34, MAX, PCSK4, PRDM11, FBLN7, COX10, APOLD1, GRHL1, RHOG, CASP6, SNX29, NEUROD1, C21orf58, DENND3, ASNSD1, COG8, ENO1, PSMB3, ZNF585A, CASP7, ABCB9, SDK2, MYORG, DNAAF19, BAK1, PLEKHO1, GSE1, SLC35E4, ZBTB46, SLC38A10, ABITRAM, TMIGD1, CMIP, ZBTB16, LSR, SH3GL1, PHF20, KISS1R, CCDC186, DNAJC6, PPP2R2A, CHKB, DSP, FGFR4, MYO5B, CYBC1, FAM114A2, UBQLN1, SCAMP2, SWAP70, NXN, TNIP2, ARHGAP31, ZDHHC13, TCF25, ZFPM1, GALNT13, USP7, XXYLT1, GPR3, PGBD5, SPATA6L, SNRK, FSD1L, EEF1D, CAMTA1, PAN2, ATP6V0A2, MORN1, ING5, SMAD2, ZCCHC14, DAZAP2, ATP8B2, AIMP2, SDK1, SRSF10, KIFAP3, ANO10, UBE2O, EPCAM, KAZN, ACOT2, KIF20B, PHF20L1, MYO3B, GFOD1, IFNLR1, UNC119, VRK1, TTC32, WDR4, SAR1B, PRR14, SNX3, ADRB2, FLAD1, C19orf81, FUZ, CLK2, FOXQ1, ZNRF2, AMPD2, ILF3, RAB5IF, MAPK7, PLEKHG6, PFKFB4, IQCJ-SCHIP1, KL, GTF2B, DOCK6, ADRB1, PHF23, FBXL17, HIRA, ZNF395, NET1, RTN1, SOCS3, DCTN6, TUBA1B, ITGB5, CAMK2N1, CX3CL1, NMRAL1, IGSF22, EHD1, TRIM47, SYTL1, HSPE1-MOB4, CDH1, PPP1R7, GNG7, NAV1, CARD10, PGD, MRTFA, NARS1, MTCL2, SLC2A3, LSM4, ANAPC5, DIP2C, AMER3, MTFP1, HNRNPC, ZNF267, ATP1B1, SAMD4B, ZNF446, SSTR1, LPIN2, UTP15, RAB40C, EIF3D, MALT1, SWSAP1, AGAP3, CNST, VPS13A, SLC29A1, NELFB, ASPDH, FRYL, PTPRF, FMNL1, RIMKLA, WDR45, DPM3, EEPD1, TNRC6B, ACOT11, NR4A1, FGR, UBC, PHLDA1, PLPPR1, MARVELD1, MIER1, SCRT2, NPDC1, ID1, CD74, ZDHHC14, MCM5, PIP4P1, IRF2BP2, EWSR1, PRR36, HIF1A, UBQLN4, BHLHE40, TAF1, LLGL2, PTGER4, LDHA, IKBIP, IGSF23, SPG7, PLEKHO2, TLE6, TMEM259, KHSRP, CNOT3, AGAP2, GSG1, TCAIM, SHANK3, ABCA2, ATN1, ARRDC2, CAMKK1, HEYL, ANAPC16, SERF2, ZC3H12A, IGSF3, FBXL19, MT2A, CCDC183, RADIL, TSG101, ACE, MTMR4, SPAG9, NDUFS2, KLF16, FAM222A, RAB40B, KIF11, ZNF20, PIK3R1, PKP2, KSR1, RAP1GAP2, H3-3A, SOBP, MED21, ZNF433, ERGIC1, RRP12, FAM167A, GPR37, PPP1R18, ADAM15, SDR42E2, KCNH2, TOM1, PIK3CD, PPIA, ZNF737, HES6, UQCR11, ARHGEF17, LXN, TCFL5, TUBA4B, CTDSPL2, FAM90A26, EIF5A, ACSL1, FBXW11, KCNC3, ZNF814, TBX3, CHTF8, CDK14, ETS1, PSMB10, LRRC27, CAPN9, ST13, RASGRP3, EPB41, ZNF140, LONP1, SLC12A9, SPRED2, ZNF7, PWWP2B, KDM2B, UNK, ZNF180, DCTN1, USF1, YPEL1, SLC8A2, SRSF3, INPP5F, NAB2, GPT2, GRB7, RAB3C, CIAO1, ZSCAN21, ZNF710, DNM2, C2CD4B, VWA5B2, LDB2, DNM1L, OSBPL2, NARF, SH2D3A, ATF4, SGSM1, ZHX3, LMNA, ANKRD46, GNG8, LTAP1, SLC7A1, B4GALNT3, CCSER1, AK7, MRPL54, EXD2, TOM1L1, SOWAHB, UQCC4, CDR2, OXLD1, CHDH, PAPPA2, DISP2, ATP9A, KLF7, HAUS7, MRGBP, CPAMD8, NDUFA11, RNF213, MMP19, MROH6, SH3BP4, COMMD9, TUBB, TSEN2, RRS1, JOSD1, PTPRN2, LOXL4, SAPCD2, HMOX1, PALLD, TMEM130, TFB2M, FUS, MGRN1, PSKH1, SECISBP2, PFKP, PDK4, SRRT, PAXX, SYNE4, ATAD3B, ARPP19, TIPE1, NUP210, TPTE, NR4A3, CNEP1R1, TMEM80, YWHAH, TRAPPC2L, CEP68, MAGI3, KIAA1671, TPR, CTNNB1, TENM3, MAP3K6, CGN, ACTB, ING4, UAP1L1, SRGN, NCBP1, MAGT1, COLGALT1, ST3GAL2, BIRC6, IL6R, PGM2L1, CELF4, MRPL34, PHF2, FKBP8, TNFRSF10D, PITPNC1, PTPRN, SPAG7, RAD21L1, TRIB3, PMEPA1, FBL, EML6, TMEM69, RABEP2, TPD52L2, NXT1, AKT2, MAPK8, TUBB3, GARRE1, PDAP1, TAP2, FN1, IAH1, PEG10, DAB2IP, FBXL4, TPST2, SEC14L1, MAST3, LRRC73, NLRX1, SIGMAR1, KIF5C, SIRPB2, HNRNPA1, AKAP8, SUSD4, CHLSN, PGAP6, PPL, DOCK9, RUSC1, PGS1, CNTROB, FAM76A, MCF2L, DNAJB12, PDCD6, PCDH9, NFIC, HYAL1, JAKMIP2, GNAI1, ILKAP, EML5, RAPGEF3, RALGAPB, MOG, CIB1, DNPEP, PLA2G4C, AP3M2, LARP1B, FOXK1, TP53I3, STX12, MIDN, FXYD1, ASH1L, SLC27A5, LCORL, NTRK2, AGBL5, ZNF77, ABR, MAP2K3, ADK, FAM177A1, DOP1A, SERTAD3, NOM1, MED29, PPCDC, TRMT1L, METAP1, CACNA1C, SSH1, ZNF425, SYBU, PROX1, SLCO4A1, AP1M1, GRIA2, HSF4, DLG3, ZNF783, BANP, LRRC75A, HOOK1, PHLDB1, GKAP1, GPR37L1, PRKN, GRID2IP, TLE5

Column: mmc2.xlsx-TFs_in_Fig_6E-name
Genes (340): PRDM1, PPARD, ZNF682, TEAD1, SIX2, FOXA2, HOXB4, REST, KLF16, MEF2B, ATF3, NOTO, MXI1, ZNF143, POU2F1, TBX5, LMX1B, VAX2, PROX1, CEBPE, FIGLA, ZSCAN4, NEUROG2, FOXO6, NFIB, FOXK1, MIXL1, NKX6-2, ZNF384, GATA5, ZNF684, CUX2, MAFG, ETV1, TGIF2LY, ZEB1, MYC, TFAP2A, ETS2, FLI1, SIX1, MAFA, RBPJ, FOXG1, FOXB1, ISX, MAFK, NR4A1, NR1H4, CREB3L4, RFX2, VAX1, ETV3, RFX4, NFIC, FOXP1, TFEC, OSR2, ZIC3, ERG, CEBPB, ETV6, E2F6, CDX4, ZNF460, GRHL1, IRF6, PRRX1, FOXO4, STAT3, KLF14, PRRX2, SREBF1, OLIG3, GCM1, TBX18, EMX2, ZNF341, ONECUT1, ZNF140, HOXA13, SP8, MYCN, FOXN3, ELF5, SCRT2, UNCX, ESRRA, ESR2, ZIC1, MAZ, TFDP1, BACH1, ZNF16, RREB1, NEUROD1, CDX1, CEBPD, DMRTC2, RXRG, SOX8, FOSL2, SHOX, MITF, ATF7, ZNF75D, TFAP4, EBF3, ESR1, ONECUT2, EOMES, IRF5, KLF6, ZNF382, BCL6B, KLF11, VDR, PBX3, ZBTB14, ELK3, PBX2, HOXC10, NFATC2, NFE2L1, HOXD9, FOXA3, DUXA, BATF3, KLF10, TBX6, SP4, POU4F1, MZF1, TBX2, STAT1, SNAI2, CREB3, ZNF740, NKX6-1, TGIF2LX, HAND2, EGR1, CLOCK, ATOH7, ZIC5, PAX3, INSM1, MSANTD3, NR2F2, HLTF, TCF7, THAP1, LEF1, HES6, MEF2A, SOX13, IRF8, SP3, ELF2, DMRT3, LHX6, KLF15, XBP1, FEV, NFIA, TBX3, SCRT1, GATA2, MSC, RFX1, NR1D1, FOS, ZKSCAN5, FOXA1, TCF3, NFIX, BHLHE41, TBR1, HIC2, CTCFL, TBX4, GATA3, PRDM4, TCF4, TP53, FOXD2, SP2, ESRRB, EHF, NFYB, ERF, MLX, ZNF449, KLF9, FOXP3, POU1F1, FOXP2, HOXD4, POU4F2, ZNF148, NHLH2, FOXD1, SREBF2, LHX5, ELK4, HOXC4, ETV4, GCM2, MEIS2, LIN54, SNAI3, FOXO3, LHX9, YY1, POU3F4, DRGX, TBX21, SNAI1, ELF4, MEF2D, POU6F2, ZIC4, TFAP2B, NR4A2, HINFP, NEUROD2, MYOG, ZNF135, HNF1B, NFYC, POU5F1B, ZNF24, ARGFX, YY2, RORC, HLF, TBX1, ALX3, ATF2, TLX2, NFYA, SOX21, GATA4, ELK1, PKNOX2, ETV5, DMRTA2, POU4F3, MYF5, KLF4, TCF7L1, FOXK2, ZNF652, ONECUT3, NR2C2, ELF1, ZBTB7A, EBF1, HESX1, RFX3, ESX1, HSF4, MEF2C, HOXB6, LMX1A, TFAP2C, FOXE1, ELF3, KLF17, FOXF2, TCFL5, FOXI1, MYF6, MEOX2, ZNF317, NHLH1, NRF1, FOXL1, POU3F3, MYOD1, POU3F2, GRHL2, EGR4, RELA, GSX2, KLF13, POU5F1, TGIF2, HOXB7, KLF5, POU3F1, CEBPA, HMBOX1, TFE3, RXRB, ETV2, RAX2, ZNF263, NR1I3, ARNT2, LHX1, BARX2, SPDEF, ASCL1, JUNB, IRF4, NFKB1, ETS1, POU2F3, RFX7, BATF, LBX1, NR5A1, MYB, FOXC2, HNF1A, CUX1, NEUROG1, DLX6, RFX5, EGR3, MNX1, SP9, NFIL3, NR2F1, RARA, NKX6-3, TGIF1, GABPA, PHOX2B, FOSL1, FOXC1, HOXC13, MLXIPL, THRB, ZBTB18, BHLHE40, RORA, TCF7L2, FERD3L
